Source: Rummagene, which extracts columns of genes from supplementary tables. Genes are given as human symbols even where the study used another organism, and not in the table's order.

Genes (67): CLEC12A, CRISP2, FST, KCNE2, GAPDH, BIN1, CD36, YES1, PLXNC1, TXNDC12, MUSK, BRD1, PRCP, ADGRG5, PAPOLG, FRZB, IL23R, PLAAT1, FUT5, RAB27A, AMY1A, WNT7A, POLH, ISG15, ICOS, IFNA10, CRP, NMT1, CLC, NPC2, BRPF1, IL6, IL12RB2, PRB4, ERBB3, CXCL10, IRF1, RAB35, FAM163A, NGF, CTBS, IL17A, CBS, CD200R1L, ARHGAP30, APOBEC1, HLA-DMA, UBE2J2, INA, EVI2B, MYO6, FIBCD1, ISL1, RAD23B, MLN, AARS1, CMA1, BRSK2, MYORG, F11R, TTC17, SHISA3, ERAP2, LHB, GRAMD1C, PDK1, ARK2C
Column: media-1.xlsx-TableS3-Unnamed_1
Caption: are outlined in the Supplementary Methods and the comprising genetic variants are listed in **Supplementary Table S1**

Genes (58): FUT5, ERAP2, PLAAT2, RAB35, APOM, MYO6, BIN1, IL23R, IFNA10, ARHGAP30, CLEC12A, IL12RB2, AARS1, ERBB3, CRISP2, CLCA1, BRPF1, TREM1, YES1, ISG15, MUSK, CXCL10, AMY1A, FRZB, TNC, NMT1, RAB27A, PLXNC1, CRP, IL17A, CBS, CLC, CD36, WNT7A, ADGRG5, BRSK2, PAPOLG, INA, GRAMD1C, IL7, CD200R1L, TTC17, CMA1, TXNDC12, GLP1R, JPH1, NGF, BRD1, MLN, LHB, RAD23B, PDK1, POLH, FIBCD1, COL6A1, PLCG1, CHI3L1, IRF1
Column: media-1.xlsx-TableS6-Unnamed_1
Caption: are outlined in the Supplementary Methods and the comprising genetic variants are listed in **Supplementary Table S1**

Genes (102): NMI, HERC5, IRF9, OAS1, HLA-A, IFI6, PARP12, IFI27, RIGI, EPSTI1, OAS2, GAN, WWP1, PIK3AP1, PARP9, TNFAIP3, APOL3, TAP1, GIMAP5, PARP10, PSMB8, ADAR, BTN3A3, BST2, DDX60L, PARP14, IFI44L, HERC6, HMGB2, RBCK1, CXCL11, ITGA4, OASL, RSAD2, IFIT5, SAMD9L, HELZ2, SAMD9, IFIH1, GBP1, IFI44, TRIM22, XAF1, STAT2, UBE2L6, CD80, WARS1, TAP2, EIF2AK2, CCL8, CALHM6, CMPK2, IFIT3, GBP5, ZNFX1, APOL1, CD274, OAS3, APOL6, BTN3A2, IFITM1, STAT1, ISG15, CXCL9, PSMB9, LAP3, IFIT1, IRF1, SP110, PLAAT4, TRIM21, HLA-B, GBP2, GCH1, APOL2, BATF2, CCR5, GBP4, NLRC5, LGALS3BP, MX2, MYO5A, DTX3L, SP100, RAB27A, PLSCR1, TNFSF13B, MX1, IRF7, IFIT2, TYMP, DDX60, PSME2, B2M, USP18, TFEC, SFMBT2, TNFSF10, IFI35, TLR3, HLA-F, IL1R1
Column: media-1.xlsx-TableS11-Unnamed_4
Caption: are outlined in the Supplementary Methods and the comprising genetic variants are listed in **Supplementary Table S1**

Paper: PMC10081435
